Paper: PMC3097115
Gene lists read by software from the paper's tables and supplementary files (Rummagene). Names were converted to human gene symbols, whatever the organism studied; row order is not kept.

Column: v1.xml-Table_2-Yeastb
Genes (40): BUD31 CPSF6 DDX23 DDX3X DHX16 DHX38 DHX8 EIF4A3 HNRNPUL1 HTATSF1 KIN LSM2 LSM7 MTREX PAXBP1 PPIL2 PPWD1 PRPF18 PRPF31 PRPF40A PUF60 RBM22 RBMX2 RNF113A RNPS1 SAP130 SART1 SF1 SF3A1 SF3A3 SF3B1 SF3B4 SLU7 SMNDC1 SNRPB2 SRSF2 SYF2 TFIP11 YJU2 ZMAT2
